Source: Rummagene, which extracts columns of genes from supplementary tables. Genes are given as human symbols even where the study used another organism, and not in the table's order.

Genes (13): EDEM2, HERPUD2, AUP1, DERL2, SEL1L, HERPUD1, SEC61G, SEC61A1, DERL3, DERL1, SYVN1, SEC61A2, SEC61B
Column: 10628_2024_Article_7622.nxml-Table_1-Gene

Genes (12): HERPUD1, SEC61A1, HERPUD2, DERL1, SEL1L, AUP1, DERL2, SEC61G, EDEM2, SEC61A2, DERL3, SEC61B
Column: 10628_2024_Article_7622.nxml-Table_3-Gene_name

Paper: PMC11739220
